Paper: PMC3931758
Gene lists read by software from the paper's tables and supplementary files (Rummagene). Names were converted to human gene symbols, whatever the organism studied; row order is not kept.

Column: v1.xml-Table_1-CTRP
Genes (10): C1QTNF3, C1QTNF1, C1QL3, AKT1, C1QTNF9, C1QTNF6, C1QTNF7, C1QTNF2, C1QL4, C1QTNF12
